Paper: PMC5354913
Source: Rummagene, which extracts columns of genes from supplementary tables. Genes are given as human symbols even where the study used another organism, and not in the table's order.

Column: oncotarget-08-5349-s002.docx-0-Gene_refGene
Caption: was more than 100 X (Supplementary Table S3). All somatic variants are listed in **Supplementary Table S4**
Genes (425): KCNT1, KNTC1, PREX1, CDK6, BHLHA15, LMTK1, APC, PRAF2, MED24, AMIGO1, CD4, NACAD, LRRC70, NAPG, SLC39A1, KMT2D, CNOT1, OTUD1, MED13L, FAM193B, TAF6, SIPA1, IVL, SP6, ZCCHC2, ATP2A3, MAGEB6, PNPLA1, TNC, OR1L8, PHLDA1, CNTNAP5, ATCAY, TRMT1, SLC52A1, ZNF853, HERC4, DNAH6, NR2E1, INTS1, VPS13B, AJM1, MRPL51, MID1IP1, FLNA, TMC8, POLR2J2, PXDNL, CATSPERQ, ITGB7, PIP4K2C, TNFRSF1B, TMEM229A, ENPEP, DOT1L, CYP26C1, DOCK2, KRT8, CLP1, FOXF2, HCFC1, DNAI2, CAMSAP3, GINS1, LAMB2, CDH23, ANKS1B, CNNM4, LAMC3, ITGA11, SPRED3, LAMA5, CLCNKA, GRIN3A, PCSK5, SLC4A2, HTN1, CYFIP1, MAST4, POLE, HNRNPUL1, MOS, PHC3, CCR10, CRYAB, B3GNT7, ZSWIM4, PKD1L2, ADAMTSL4, EPS8L1, MFSD12, BIRC7, MYO1C, PIEZO2, PPARGC1B, ARHGAP33, KCNK17, ING1, CST11, RHBG, UROC1, ZEB2, MCTP2, ZAR1, ARPC2, NPAS3, PKP1, JARID2, B4GALNT3, RECQL, TRO, KRTAP10-11, TJP1, SDK1, MTSS2, TJAP1, ST8SIA5, ACER1, C6orf132, CMTR1, CDH7, RBM10, FAM171A2, BNIP1, PADI3, SEMA4A, SPTBN4, C10orf88, FGR, XPNPEP1, PAWR, SRF, EP400, SYNE1, BCORL1, CUX2, PRKACG, GHSR, TP53, PELI2, NEUROG2, RBBP8NL, FRMPD1, FMN2, LRP10, JRK, MYT1, CSDC2, FSCB, H2BC21, CALCOCO1, ZNF559, RIPOR1, MED15, NLRC5, ANXA11, TOP3B, CSMD1, RBMXL3, ZFHX3, UCK2, ARNT, KCNQ4, HIVEP2, DMRT1, USP43, EPHA2, NCBP3, CHRNA1, ANTXRL, ARHGEF17, GGA3, FCHO1, IGFALS, PCSK2, PCARE, P2RX5, ABCD1, CD93, EID2B, CHRD, JADE2, ATP5PO, CD163L1, CCDC150, GALNT18, CD7, SLC60A1, CARD9, TDRD7, SLC12A3, ATP2A2, SOCS7, OR2A14, ANXA9, HNF4A, FBLN7, SSTR1, C2CD4A, SP140, ADCY7, ITGB4, EPN1, SZT2, DLL3, PDE4DIP, ABL2, PTGER3, CHST3, OR52E2, COL20A1, COQ8A, SPACA1, CACNG3, TCIRG1, ZNF76, CBLL2, CHRND, PRPF6, GORASP1, FAM180B, LMAN2, ZSCAN2, RASAL2, NSMAF, DPYSL3, ZHX1, HGS, PPTC7, ERCC3, CYSLTR1, NOX5, CKB, CCDC87, SENP6, PARP3, PLXNA1, FCRL2, CXCL1, PPP2R2B, ARHGAP22, DNAH17, FBXO33, ATF6B, ZNF783, TCHH, AFMID, ZNF133, MYO1F, PTPRS, ESPN, EPHA6, UBXN10, AMOTL2, RRS1, SNAI1, PDRG1, MUC5B, SPON2, NYAP1, PIK3C2B, TBCD, PYHIN1, PLEKHA6, LHX3, NECAB1, THBS3, ADGB, CHD5, SH3BP1, MPP2, ZBTB48, DYNC1H1, MTCL2, LGALS12, ABCA2, CASKIN2, GUCA1C, EXOSC6, SEZ6L, CRIM1, ECE1, MORC2, SOX9, NPHS1, CRAMP1, ZAP70, CLSTN1, ZFP57, PRMT6, EGR3, CTC1, INSM2, ZFP2, SLIT2, TRIM47, RBM42, HLA-DRA, SYDE1, TRPC3, ITIH5, SKI, MLH1, HPS1, FLNC, PCM1, BCAN, AP5Z1, MUC2, HTT, ITGA10, MYO15A, FMN1, GOLGA6L6, JAG2, TCF7, ZNF41, C9orf40, ATP2C2, FBF1, HASPIN, FCGBP, RP1L1, ZFPM2, PEX26, ZNF618, IL33R, PALM3, MAGED2, CROCC, SLC7A8, HTRA2, PHIP, CABIN1, RGS3, MUC16, BTBD8, PDLIM2, PDZD7, AGFG2, STRA8, MTCL1, TERF2, FKBP11, DDX11, SMTN, COL15A1, OR2D2, KEAP1, TGIF1, ABCC9, MEGF8, CFTR, TRERF1, GLYCTK, BSX, RFC4, BSN, AKT1S1, RASGRP4, DBNDD1, SLC22A1, ENAM, SEMA6B, FOXJ1, TAF2, HGFAC, DNAJB5, TMEM175, GCA, DNAI3, CBFB, MAP3K12, KIF17, NLGN1, CACNA1E, TBL3, UTP20, FRMD4B, MPP3, CDC42BPG, POU4F3, OR10G3, NUMA1, MCM3AP, MBD6, ALDH1A3, RIOX2, EDAR, ITPR3, CLCN6, SCN1B, UBAC2, IGSF3, PHLPP2, FSIP2, LAPTM4B, KMT2B, DIP2A, LYAR, AMHR2, SORBS3, PLXNA3, ARHGAP24, SLITRK3, WDR59, RNASE13, PRAM1, TRABD2A, ABCA13, ZNF610, TTYH1, LRRK2, ZNF454, ABCC8, SLC39A10, NYNRIN, KLHL11, CLEC3B, CBX4, USP8, NES, NCKAP5, SERPIND1, KCNB1
